Gene lists read by software from the paper's tables and supplementary files (Rummagene). Names were converted to human gene symbols, whatever the organism studied; row order is not kept.

Genes (7): TRPM8, TRPV2, TRPV4, TRPV3, TRPC1, TRPV1, TRPA1
Column: biomedicines-09-00816.nxml--TRP_Channels
Caption: in the airways are TRPA1, TRPV1, TRPV2, TRPV3, TRPV4, TRPC1, TRPC6, and TRPM8 [12,16,18,19,44,51,58,59,60,61,62,63,64,65,66,67,68,69,70,71,72,73,74,75,76,77] (**Table 3**)  Characterization of the superfamily of TRP channels involved in the pathogenesis of bronchopulmonary diseasesTRPA1TRPV1TRPV2TRPV3TRPV4TRPC1TRPС6TRPM8

Paper: PMC8301310
